Paper: PMC10791902
Gene lists read by software from the paper's tables and supplementary files (Rummagene). Names were converted to human gene symbols, whatever the organism studied; row order is not kept.

Column: DataSheet_1.pdf-8-Spearman_correlation_coefficients_and_p_values
Genes (35): CCL2 CCL5 CD19 CD274 CD4 CD86 CD8A CXCL10 CXCL11 CXCL9 CXCR3 EOMES FOXP3 GZMA GZMB HLA-A HLA-B HLA-C IFNA2 IFNB1 IFNG IL10 IL12B IL2 IL2RA IRF3 IRF7 IRF9 KLRK1 NCAM1 OAS1 PRDM1 TBX21 TNF ZNF395

Column: Table_4.xlsx-Table_S4_FC_NLRC5_OC_cells-Unnamed_7
Genes (688): ACTB ACTN4 ADAR ADGRG2 ADIRF AGPAT2 AHR AK2 AKR1B1 ALDH1A3 ANXA1 ANXA2 ANXA4 AOPEP APOE APOL1 APOL2 APOL6 AREG ARF6 ARGLU1 ARHGDIB ARPC1B ARPC3 ARPC4 ARPC5 ARPC5L ARRDC1 ASS1 ATF3 ATP1A1 ATP5MC1 ATP5MC2 ATP5MF ATP6V0B AUP1 B2M BACE2 BAG1 BBLN BCAP31 BEX3 BHLHE40 BIRC3 BLVRB BNIP3L BST2 BTF3 BTN3A2 C12orf57 C12orf75 C1R C1S C1orf122 C3 C6orf62 CALR CAP1 CAPG CAPZA1 CBR1 CBX1 CCNB1IP1 CCND2 CCND3 CCT2 CCT3 CCT4 CD151 CD44 CD47 CD74 CD81 CD99 CDK4 CDKN2A CDKN2B CEBPB CEBPD CENPW CFLAR CHCHD10 CHCHD7 CHD6 CHMP4B CHP1 CIRBP CITED2 CKB CKLF CLDN1 CLDN4 CLDN7 CLIC1 CLPTM1L CLTB CLTC CMPK1 CMPK2 COMMD6 CORO1A COX17 COX20 COX5A COX5B COX6A1 COX6C COX7B COXFA4L2 COXFA4L3 CPE CRABP2 CRELD2 CSRNP1 CTSB CTSD CXADR CXCL1 CXCL10 CXCL11 CXCL16 CXCL17 CYBA CYC1 CYP1B1 DDX3X DEFB1 DGCR6L DHCR24 DLK1 DNAJB1 DTX3L DUSP1 DUSP23 DUSP5 DUT DYNC2H1 ECHS1 EDN1 EEF1A1 EEF1B2 EEF2 EFHD2 EIF1B EIF2A EIF2AK2 EIF3D EIF3E EIF3F EIF3H EIF3J EIF3L EIF4B ELF3 EMP1 EMP2 ENAH EPHA2 EPHB2 EPSTI1 ERP29 ESD ETFB ETV7 EVA1C FAM174C FAM229B FAM3B FAM43A FBXW5 FHL2 FKBP4 FLNA FN1 FOLR1 FOSB FOSL2 FOXQ1 FTH1 FXR1 GADD45A GALNT8 GAPDH GAS6 GBP1 GBP2 GBP3 GBP4 GFUS GGCT GIPC1 GPC3 GPX1 GRINA GRN GSDMD GSTK1 GUK1 H1-2 H2AC6 H2AJ H2BC21 H2BC5 H4C8 HDAC2 HDGF HELZ2 HERC5 HES1 HES4 HIGD1A HILPDA HLA-A HLA-B HLA-C HLA-DMA HLA-DPA1 HLA-DPB1 HLA-DQA1 HLA-DQB1 HLA-DRA HLA-DRB1 HLA-DRB5 HLA-E HLA-F HMGA2 HNRNPA1 HNRNPDL HP HSF1 HSP90AA1 HSP90AB1 HSPA5 HSPB1 HSPB8 HTATIP2 HYPK IDH2 IDO1 IFI16 IFI27 IFI35 IFI44 IFI44L IFI6 IFIH1 IFIT1 IFIT2 IFIT3 IFITM1 IFITM2 IFITM3 IGF2BP2 IGFBP2 IGFBP5 IL32 IMPDH2 ING4 INPP4B INSIG1 IQGAP1 IRF1 IRF7 IRS2 ISG15 ISG20 ISOC2 ITGB4 ITPKC JOSD2 JTB JUND KIF5B KLF4 KLF6 KLK10 KLK5 KLK6 KLK7 KLK8 KRAS KRT14 KRT15 KRT16 KRT17 KRT19 KRT23 KRT7 KRTAP2-3 KRTCAP2 KRTCAP3 LAP3 LAPTM4B LCN2 LDHB LGALS1 LGALS3 LGALS3BP LGALS9 LGMN LIPH LMNA LRATD2 LSM10 LSM14A LSM6 LSR LTA4H LUC7L3 LY6E LY6K LYRM4 MAGT1 MARCKS MARCKSL1 MECOM MEIS1 MEIS2 MEST METAP2 MFAP2 MFGE8 MGLL MGP MGST1 MLF1 MMP7 MOB1A MRPL4 MRPL41 MRPL51 MSLN MSN MT-CO1 MT-CO2 MT-CO3 MT-ND1 MT1E MT1F MT1G MT1M MT1X MT2A MTLN MUC1 MUC16 MX1 MX2 MYADM MYC MYDGF MYH9 MZT2B NAA10 NACA NAMPT NAP1L1 NAPRT NBL1 NCOA7 NDUFA1 NDUFA13 NDUFA6 NDUFA8 NDUFB2 NDUFB7 NDUFB9 NDUFS6 NDUFS8 NECTIN2 NEDD9 NENF NET1 NHERF1 NHERF2 NIBAN2 NLRC5 NME4 NMI NNMT NOP10 NOP53 NPM1 NPTN NQO1 NR2F1 NR2F2 NR4A2 NREP NT5C3A NUCKS1 NUCLEOLIN NUPR1 OAS1 OAS2 OAS3 OASL ODC1 OPTN OSTC P4HA1 PABPC4 PAGE2 PARP10 PARP12 PARP14 PARP9 PCBP2 PCLAF PCOLCE PCSK1N PDCD6 PDIA3 PDP1 PDXK PDZK1IP1 PET100 PFDN5 PFN1 PHACTR2 PHB2 PHF11 PHLDA2 PIM3 PITX1 PKIG PKM PLA2G12A PLAAT3 PLAAT4 PLAUR PLEC PLK2 PLPP5 PLSCR1 PMAIP1 PMEPA1 PML PNISR POLR1D POLR2I POLR2K PPDPF PPIB PPIC PRKDC PSAP PSENEN PSIP1 PSMA2 PSMB10 PSMB2 PSMB8 PSMB9 PSME1 PSME2 PTGES3 PTMS PTTG1IP PYCARD RAB34 RAB5IF RABAC1 RACK1 RAMP2 RAP1A RAP2B RARRES1 RASGEF1B RBCK1 RCN2 REXO2 RHEB RHOB RHOBTB3 RHOF RIGI RIPK2 RNASE1 RNF181 RNF19A RNF213 RPL10 RPL10A RPL11 RPL13 RPL14 RPL18 RPL18A RPL19 RPL21 RPL22 RPL23 RPL23A RPL24 RPL26 RPL27 RPL27A RPL29 RPL3 RPL31 RPL34 RPL35A RPL37A RPL38 RPL4 RPL41 RPL5 RPL6 RPL7 RPL7A RPL9 RPN1 RPS12 RPS13 RPS14 RPS15A RPS17 RPS2 RPS20 RPS23 RPS24 RPS25 RPS26 RPS27 RPS27A RPS27L RPS29 RPS3 RPS3A RPS5 RPS6 RPS7 RPS8 RPS9 RPSA RSAD2 RTF1 RTP4 RUNX1 S100A10 S100A11 S100A14 S100A16 S100A2 S100A6 S100A9 SAA1 SAMD9 SAMD9L SAT1 SCP2 SDF2L1 SECTM1 SELENOS SERF2 SERINC2 SERPINB1 SERPING1 SF3B5 SFRP1 SFTA2 SGK1 SH3BGRL3 SHFL SHISA5 SIAH2 SINHCAF SLC15A3 SLC25A3 SLC34A2 SLC38A2 SLC52A2 SLCO3A1 SLPI SMARCB1 SMIM22 SNCG SNRPD1 SNRPF SNRPG SOD2 SP100 SP110 SP140L SPAG16 SPATS2L SPINT1 SQSTM1 SSU72 ST13 ST14 ST3GAL1 ST6GAL1 STAT1 STAT3 STEAP1 STEAP2 STK17B STOM STRAP STX4 STXBP2 SUB1 SUMO2 SUSD4 SYNGR2 TACSTD2 TAF1D TAGLN2 TANK TAP1 TAP2 TAPBP TBCB TCEA3 TCIM TCN1 TECR TFF3 TFPI2 THEM6 TIMM17A TIMP1 TM4SF1 TMBIM1 TMC5 TMED9 TMEM219 TMEM230 TMEM238 TMEM59 TMEM97 TMEM98 TMSB10 TMSB4X TNFAIP3 TNFSF10 TPD52 TPM1 TPM4 TPT1 TRAPPC3 TRIB1 TRIM14 TRIM22 TRIM26 TRIM38 TRPS1 TSC22D1 TSPO TUBA1A TUBA4A TUBB2B TXNIP TYMP UBALD2 UBB UBC UBE2E3 UBE2L6 UGCG UQCR11 UQCRH USP18 VAMP8 VMP1 VPS28 WARS1 WSB1 XAF1 XRCC5 YBX1 YPEL5 YWHAH YWHAZ ZC3H12A ZC3H13 ZC3HAV1 ZDHHC12 ZFP14 ZFP36 ZFP36L1 ZFP36L2 ZFTRAF1 ZIC2 ZNF22 ZNF331
